Paper: PMC12559007
Source: Rummagene, which extracts columns of genes from supplementary tables. Genes are given as human symbols even where the study used another organism, and not in the table's order.

Column: 41388_2025_3576_MOESM1_ESM.pdf-3-Gene
Genes (46): DCAF17 FBXL4 FBXL6 FBXO16 FBXO25 FBXO28 FBXO31 FBXO32 FBXO38 FBXO4 FBXO42 FBXO43 FBXO7 IBTK KBTBD11 KBTBD4 KCTD13 KCTD21 KCTD9 KLHDC2 KLHDC3 KLHL24 KLHL36 KLHL38 KLHL4 KLHL42 KLHL6 KLHL7 KLHL9 LONRF1 LRRC14 LRRC14B LZTR1 MEX3C OTUD6B RCBTB1 RCBTB2 RNF113A RNF139 RNF166 RNF19A SHKBP1 TRIM3 TRIM35 UBE3B WDTC1
